Gene lists read by software from the paper's tables and supplementary files (Rummagene). Names were converted to human gene symbols, whatever the organism studied; row order is not kept.

Genes (56): ADAM9 BIRC5 CARD10 CBX7 CCNJ CCR7 CD44 CDK6 CDKN1A CERS2 CXCR3 DAB2IP DEDD DMTF1 E2F3 EZH2 FGFR3 FOXM1 FSCN1 HMGA1 HMGA2 HMGN5 HNF4G HOXC9 ITGA3 ITGA5 ITGB3 LASP1 MAP3K11 MAPK1 MET MMP11 MMP13 MYC PAK1 PAQR3 PDCD4 PDRG1 PIK3R2 PLOD2 PPP2R2A PTEN PTGS2 PTTG1 RAP2B ROCK1 SERPINE1 SLC7A11 SOCS7 SOX4 SRSF9 TAGLN2 UHRF1 VEGFC YRDC ZEB2
Column: ijms-18-01514.nxml--Target_Genes
Caption: from normal tissue, and for stratification of patients with the same expression pattern [39]. **Table 1**  Studies reporting the validated target genes for miRNAs in bladder cancer cellsCBX7LASS2PTENBCL-2DEDDGSK3βDAB2IPCDKN1ASOX4PHLPP2, FOXO1PAQR3BIRC5PDCD4DMTF1RECK, Smad4LOXL4, SRSF2ERRFI-1PPP2R2ALASP1TAGLN2SRSF9PTMA, PNPUCA1Zeb-1CARMA3FOXM1HMGA1PLOD2SLC7A11RUNX-1BCL-2, MCL1CDK6ITGA5Cdk-6, SIRT-1CD44HNF4GFGFR3mTORCOX-2VEGF-Cc-FOScyclin D1/CDK6VEGFCCdk4UHRF1ROCK1E2F3MMP13SphK1ADAM9PIK3R2EGFR, MMP-2Bcl-w, AKT1ZEB2MMP11IGF-1RPAI-1EZH2CCNE1/2, CDC25AFSCN1SOCS7PAK1IGF-IRPTTG1ERBB3, DNMT1, AKT2VEGFC, CTNNB1, MAP2K1NSBP1HOXC9RAP2BCdc42BIRC5, WNT7AITGA3MLK3CCR7BMI-1, E2F3bcl-wAKT2, SrcCCNJYRDCPDRG1BMI-1Glut1Cdk6ITGB3MAPK1c-MetE-cad, ZEB1/2, β-cateninCXCR3CREB, c-Metc-MycHMGA2

Paper: PMC5536004
